Paper: PMC10772821 (part 2 of 5)
Source: Rummagene, which extracts columns of genes from supplementary tables. Genes are given as human symbols even where the study used another organism, and not in the table's order.

Column: mmc2.xlsx-Supplementary_Table_S2-Unnamed_73
Caption: Supplemental Table S2
Genes (33): CCL7 GASK1B CSF1 AQP9 ADAMDEC1 IGSF6 HK3 SLAMF8 CCDC102B DCSTAMP QPCT SLC15A3 VNN1 CCL22 SLC12A8 GPC4 CXCL5 ACP5 MARCO BHLHE41 MMP9 CYP27A1 NCF2 COL8A2 CCL18 TNFSF14 CD68 CXCL3 PLA2G7 C5AR1 TREM2 PPBP CHI3L1

Column: mmc2.xlsx-Supplementary_Table_S2-Unnamed_74
Caption: Supplemental Table S2
Genes (48): TNIP3 SLC2A6 CXCL13 RASSF4 CCR7 LILRA3 CCL5 LILRB2 PLA1A CXCL11 LAMP3 TNFAIP6 KYNU TLR8 EBI3 CXCL10 PTGIR NOD2 LAG3 DHX58 ARRB1 APOBEC3A AQP9 ADAMDEC1 CCL8 CLIC2 CHI3L1 SOCS1 CXCL9 RSAD2 IDO1 MACF1 SIGLEC1 GGT5 CD40 CD38 SLAMF1 TRPM4 HESX1 ACHE APOL3 IL2RA CCL19 APOL6 SLC15A3 TLR7 CYP27B1 IFI44L

Column: mmc2.xlsx-Supplementary_Table_S2-Unnamed_75
Caption: Supplemental Table S2
Genes (37): P2RY13 MS4A6A ALOX15 CCL14 GSTT1 FRMD4A TLR8 CD68 EBI3 PDCD1LG2 TREM2 NME8 CLIC2 CFP CD209 FZD2 ADAMDEC1 CCL23 CCL8 SIGLEC1 CLEC10A GASK1B FES HRH1 CCL13 NPL WNT5B CCL18 CD4 GGT5 CRYBB1 SLC15A3 RENBP HTR2B AIF1 CHI3L1 CLEC4A

Column: mmc2.xlsx-Supplementary_Table_S2-Unnamed_76
Caption: Supplemental Table S2
Genes (40): FZD2 ACP5 NCF2 IGSF6 FCER1A CD209 CCL22 PLA2G7 CCL17 SCN9A FPR3 CD1E CCL13 GASK1B SLAMF8 FLVCR2 TMEM255A CLEC7A ALOX15 FCER2 CD1A SLC15A3 CLEC4A C1orf54 RNASE6 CD1B TREM2 CLEC10A MMP12 CD68 EGR2 CD33 DHRS11 CLIC2 CD1C HLA-DQA1 PPFIBP1 CCDC102B CCL18 AIF1

Column: mmc2.xlsx-Supplementary_Table_S2-Unnamed_77
Caption: Supplemental Table S2
Genes (53): SIGLEC1 CCL22 TMEM255A CCL5 BIRC3 ST3GAL6 CCR7 SLCO5A1 CD1B HTR2B CXCL10 IL12B CCL20 CYP27A1 IFI44L EBI3 CD80 PLA2G7 RSAD2 MAP3K13 KYNU IL2RA TNFRSF11A MSC CCL8 PLA1A CCL1 TNFAIP6 FPR3 IDO1 CCL17 CXCL11 CCL13 MMP12 DHX58 NR4A3 HESX1 CD1E SLC15A3 ARHGAP22 CD86 LAMP3 CCL18 TNFRSF4 PDCD1LG2 CCL19 TREM2 RASSF4 ETV3 CLIC2 SLC2A6 CHST7 PTGIR

Column: mmc2.xlsx-Supplementary_Table_S2-Unnamed_78
Caption: Supplemental Table S2
Genes (37): CEACAM8 FAM174B IL18R1 HDC NTRK1 STXBP6 CPA3 CLC ATP8B4 PRG2 ST8SIA1 P2RX1 RGS13 MS4A2 MYB BMP2K GFI1 P2RY14 BPI ADRB2 CTSG STAP1 SLC12A8 CMA1 PAQR5 C3AR1 LTC4S FCER1A ADAMTS3 NOX3 CRISP3 FAM124B TPSAB1 RAB27B CD33 HPGDS MS4A3

Column: mmc2.xlsx-Supplementary_Table_S2-Unnamed_79
Caption: Supplemental Table S2
Genes (36): CD33 SLC12A8 P2RX1 CLC FCER1A IL18R1 MS4A2 HDC CXCL3 CCL4 RAB27B CMA1 GZMB IL5 TEC PRG2 MS4A3 MYB IL1A CPA3 HOXA1 IL1B CCL1 NOX3 RGS13 STXBP6 CCL20 NTRK1 IL3 IL33R ATP8B4 CSF2 CTSG BPI HPGDS TPSAB1

Column: mmc2.xlsx-Supplementary_Table_S2-Unnamed_80
Caption: Supplemental Table S2
Genes (51): MXD1 MAK P2RY2 C3AR1 RGS1 SMPD3 ZNF222 RGS13 BPI ALOX15 P2RY14 RNASE2 DEPDC5 NCF2 SAMSN1 PKD2L2 SMPDL3B TRPM6 MS4A3 PLEKHG3 BANK1 ADGRG3 FFAR2 RRP12 IL33R GPR65 ADGRE1 ADGRE3 EPN2 IL18R1 PDE6C DPEP2 CLC IL5RA P2RY13 MGAM ST3GAL6 ADGRE2 DAPK2 P2RY10 PADI4 GIPR REPS2 BCL2A1 GPR183 TREML2 CD244 C5AR2 DACH1 IL18RAP IRAG2

Column: mmc2.xlsx-Supplementary_Table_S2-Unnamed_81
Caption: Supplemental Table S2
Genes (59): TLR8 CASP5 VNN1 ADGRE3 IL18RAP VNN2 TREM1 STEAP4 PADI4 ADGRG3 CSF3R FPR2 PLEKHG3 NCF2 P2RY13 LILRB2 AIF1 AQP9 BTNL8 QPCT CFP CXCR1 CCR3 REPS2 ADGRE2 FPR1 CHST15 INKA2 FFAR2 MGAM P2RY14 HAL MEFV TLR2 CHI3L1 PGLYRP1 MXD1 CEACAM3 MAK HSPA6 LST1 FCGR3B APOBEC3A TREML2 CAMP MMP25 IGSF6 CLC CDA CXCR2 LILRA2 DPEP2 TNFRSF10C TNFAIP6 C5AR1 MNDA NFE2 S100A12 CREB5

Column: mmc2.xlsx-Supplementary_Table_S2-Unnamed_82
Caption: Supplemental Table S2
Genes (72): PMAIP1 LAYN ICOS LAIR2 CXCR3 CTLA4 SAMSN1 IL21R EPSTI1 RTKN2 PHLDA1 RHBDD2 IL1R1 TBC1D4 IKZF4 ASB2 TNFRSF9 BTG3 CCDC22 APOBEC3C SYNGR2 STAM F5 CXCR6 TNFAIP3 GPX1 BATF NAMPT PTTG1 PELI1 IL2RA TNFRSF18 ENTPD1 IL2RB FOXP3 PIM2 CCR8 OAS1 RHOC ACP5 ARID5B TIGIT GBP5 LYST CD79B TPP1 PHTF2 CD27 SDC4 TFRC IL12RB2 TNFRSF4 HAVCR2 RGS1 CCND2 CTSC TYMP SAT1 DNPH1 CARD16 CD7 DUSP4 SIRPG TNFRSF1B NDFIP2 SPATS2L SH2D2A GBP2 IKZF2 NEDD9 LGALS3 CREM

Column: mmc2.xlsx-Supplementary_Table_S2-Unnamed_83
Caption: Supplemental Table S2
Genes (76): RALGDS IGFLR1 VAPA CTSD MS4A6A PARK7 LAYN CTLA4 RGS1 CREM ADGRG1 RAB27A CCND2 FKBP1A NDFIP2 FUT8 CD63 WARS1 CXCR6 NAB1 LAG3 TNFRSF1B RGS2 HAVCR2 TIGIT AKAP5 LYST CHST12 DUSP4 PRF1 ID3 CCL3 WHRN MYO1E BST2 HLA-DMA SYNGR2 CD2BP2 CD38 TNFRSF9 HLA-DRA GALM STAT3 ITGAE SNX9 SNAP47 ITM2A PDCD1 MYO7A ACP5 MTHFD1 CSF1 ICOS TRAFD1 TOX SIRPG PRKAR1A PHLDA1 IFNG ENTPD1 PRDM1 TPI1 GZMB AFAP1L2 HMGN3 IFI35 PRDX5 CXCL13 PKM UBE2F IL2RB YARS1 CD27 SARDH MTHFD2 VCAM1

Column: mmc2.xlsx-Supplementary_Table_S2-Unnamed_84
Caption: Supplemental Table S2
Genes (99): MTHFD2 CFLAR RELB CTSH ISCU TFPI2 TNFAIP2 TVP23A VOPP1 TUBA1C RPS27L IRF4 PTPN1 NMRK1 GSN CCR7 GPX4 KIF2A SLCO5A1 ERICH1 DAPP1 JUN CD200 LY75 IL4I1 TUBB6 SWAP70 RASSF4 TBC1D4 RFTN1 CERS6 ZFAND5 TRAFD1 KDM2B CCL22 ADORA2A EBI3 IL7R IL15 FAM107B SOCS1 CYB5A GRSF1 LYST MREG KYNU CYTIP EPSTI1 MYO1G NUB1 DUSP5 N4BP2L1 SNN MGLL BTG1 ARHGAP10 LAD1 MBNL2 FSCN1 MARCKS TMEM176A GADD45A TMEM176B BLVRA MARCKSL1 CYRIA BIRC3 IRF1 ARAP2 RAB9A NDE1 CCL19 MMD LAMP3 CYTH1 PEA15 SAMSN1 TBC1D8 CBLB PPM1K ANKRD33B FOXP1 POGLUT1 ANXA7 NCCRP1 TRAF1 NRP2 LIMCH1 PLAAT3 NECTIN2 GLS TRIP10 CCL17 SIAH2 MACROH2A2 LRRFIP2 CSTA UBD IL32

Column: mmc2.xlsx-Supplementary_Table_S2-Unnamed_85
Caption: Supplemental Table S2
Genes (34): VEGFC MMP14 VEGFD TGFB1 WNT7B VEGFA TGFB3 FN1 FASLG LYVE1 CCL24 EGF CTSC VEGFB IL4R TGFB2 VTCN1 CLEC7A CCL18 CTSD CCL17 MMP19 CCL4 MSR1 TNFSF12 CCL22 CCL13 IRF4 CCL20 CTSB CD276 MMP9 CTSA TNFSF8

Column: mmc2.xlsx-Supplementary_Table_S2-Unnamed_86
Caption: Supplemental Table S2
Genes (43): ITM2C PTK2B ERLEC1 XBP1 MYDGF SEC11C NUCB2 FOSB SEL1L3 ISG20 CD79A CRELD2 JCHAIN SSR4 FKBP2 HERPUD1 MEI1 PLPP5 SPCS3 HLA-DOB SPAG4 POU2AF1 TENT5C TSC22D3 TMEM258 HSP90B1 MZB1 SLAMF7 SDC1 LY9 CREB3L2 SDF2L1 DERL3 FKBP11 BTG2 H1-10 PELI1 PRDX4 AMPD1 RAB30 CD27 SPCS2 FCRL5

Column: mmc2.xlsx-Supplementary_Table_S2-Unnamed_87
Caption: Supplemental Table S2
Genes (25): LILRB2 CCDC88A ITGAX MAFB TNFRSF1B RGS2 C5AR1 AIF1 CLEC7A SAT1 FCER1G COTL1 FGR LILRB3 EVI2B S100A11 CTSS POU2F2 LST1 RNF144B TYROBP LYN PSAP IL1B CYBB

Column: mmc2.xlsx-Supplementary_Table_S2-Unnamed_88
Caption: Supplemental Table S2
Genes (18): CXCL9 PSMB10 TIGIT CXCR6 PDCD1LG2 CMKLR1 CD276 LAG3 NKG7 IDO1 STAT1 CCL5 CD27 HLA-E CD8A HLA-DQA1 HLA-DRB1 CD274

Column: mmc2.xlsx-Supplementary_Table_S2-Unnamed_89
Caption: Supplemental Table S2
Genes (37): CCL13 CD200R1 VEGFC IL10 MMP9 CD274 VEGFA TGFB1 CTSB TGFB2 CCL24 FASLG IL4R VEGFD MMP19 VEGFB CD163 MARCO IL1RN CLEC7A TNFSF12 PDCD1LG2 TGFB3 CTSA MRC1 MMP14 CCL17 EGF CCL20 ARG1 CCL22 CTSD CCL4 FCER2 CSF1R CCL18 LYVE1

Column: mmc2.xlsx-Supplementary_Table_S2-Unnamed_90
Caption: Supplemental Table S2
Genes (38): CD28 NKG7 SPOCK2 CCL5 SKAP1 APOBEC3G CD8A PRDM1 CD247 TIGIT CD7 STAT4 TCF7 SH2D1A SLA2 ITK CD2 LAT PYHIN1 PRF1 CD3G FYN LCK CST7 CD3D IL32 IL2RB TC2N CBLB ZAP70 SH2D2A SIRPG KLRK1 GZMK CD3E TOX CD6 CD96

Column: mmc2.xlsx-Supplementary_Table_S2-Unnamed_91
Caption: Supplemental Table S2
Genes (30): HVCN1 NIBAN3 STAP1 CD79B VPREB3 CXCR5 CD79A MS4A1 POU2F2 AFF3 BANK1 BLK IRF8 PAX5 HLA-DOB RUBCNL CD37 CLEC17A CCR6 CD22 RALGPS2 FCRLA CD19 FCRL1 P2RX5 POU2AF1 TLR10 BCL11A BLNK PLCG2

Column: mmc2.xlsx-Supplementary_Table_S2-Unnamed_92
Caption: Supplemental Table S2
Genes (90): IGSF6 TNFSF13 FGR GLUL CSF1R NINJ1 MAFB LYZ TYROBP NCF2 ITGAM PTAFR NPL LIPA SLC31A2 CPVL FCER1G RAB20 SIGLEC1 C1QB OLR1 CD86 CD300E SLAMF8 MS4A7 RNF144B CSTA LILRB2 SLC11A1 FCGR1A ITGAX LILRA1 TBXAS1 GK ACSL1 C1orf162 LRRC25 VSIG4 CXCL16 BCL2A1 LILRA5 C3AR1 PLIN2 SERPINA1 LST1 HK3 NLRP3 CLEC4A PLAUR FCGR3A CD14 SIGLEC9 CD68 TYMP GPX1 FCGR2A CLEC7A SPP1 LILRA6 MNDA FPR1 C1QC PLBD1 LILRB4 IL4I1 TLR2 AIF1 FGL2 SLC7A7 C1QA F13A1 MS4A6A C5AR1 CSF3R FPR3 FTL APOC1 IFI30 CD163 ADAP2 PILRA MS4A4A HCK SIRPB1 IL18 MSR1 CCR1 SLCO2B1 S100A9 RASSF4

Column: mmc2.xlsx-Supplementary_Table_S2-Unnamed_93
Caption: Supplemental Table S2
Genes (92): PLVAP DYSF PECAM1 CCL14 FXYD6 ELK3 APP ERG HAPLN3 RASA4 LDB2 TSPAN7 APOLD1 TSPAN18 RGS16 EFNA1 TGFBR2 ADAM15 THBD FLT4 PIEZO1 NECTIN2 KDR EGFL7 TEK ESAM CLDN5 FABP4 COL4A1 PDE2A ANGPT2 F2RL3 CD34 SMAD1 TFPI SLCO2A1 DIPK2B RGL2 ADCY4 ZNF521 CAVIN2 GNG11 RBP1 PRCP ITGB4 ID1 RAMP3 IL3RA ROBO4 TIE1 RHOJ LYVE1 MMRN1 PODXL HSPG2 GFOD2 SYT15 ECE1 EMCN TSPAN15 TM4SF18 JUP GPR146 NPDC1 TNFAIP1 RAI14 MATN2 PKP4 S1PR1 PTPRB F8 HYAL2 MYCT1 CDH5 CD9 PLA2G4C ADGRF5 LIMS3 ADGRL4 PDGFA MALL ECSCR NOS3 ARHGAP29 MMRN2 SEMA3A DOCK9 TGM2 AFAP1L1 VWF RAMP2 PPM1F

Column: mmc2.xlsx-Supplementary_Table_S2-Unnamed_94
Caption: Supplemental Table S2
Genes (86): CRISPLD2 IGF2 F3 FBLN5 GFPT2 CA12 MXRA8 PDGFRB CPXM1 SCARA3 PTGIS COL14A1 MSC SPOCK1 TPM2 FBLN1 CYBRD1 AMOTL2 PCOLCE RARRES2 C1R PODN COL6A2 SVEP1 C1S ABI3BP MMP2 OLFML2B FAP SERPINF1 COL6A3 ISLR PALLD CYP1B1 PLAC9 LUM ACTA2 AOX1 PRRX1 ADAMTS2 PCSK5 ELN C3 OLFML3 FHL2 MFAP5 CXCL12 RCN3 FGF7 LOX TPST1 THY1 DCN TMEM119 THBS2 COL1A2 PRELP VASN PDGFRA FBN1 LPAR1 MFAP4 COL3A1 TAGLN CCDC80 ANTXR1 PAPSS2 SULF1 CCN2 TPM1 PDGFRL MGST1 NID2 CD248 CXCL14 COL6A1 IGFBP6 COL1A1 IGFBP5 CPE CKAP4 CLDN11 LTBP2 DPT COL5A2 ADAM33

Column: mmc2.xlsx-Supplementary_Table_S2-Unnamed_95
Caption: Supplemental Table S2
Genes (76): ADORA3 HK3 GPNMB TNFSF13B MS4A7 DPYD TRPV2 TNFAIP2 FCER1G BCL2A1 MSR1 C1orf54 IFI30 MAN2B1 VSIG4 IGSF6 LAPTM5 FCGR3B ITGB2 SLAMF8 SPI1 CLEC7A CD300A TYROBP CCR1 CYTH4 MNDA SLC31A2 ADGRE2 CTSB C2 PLA2G7 NCKAP1L CMKLR1 MYO1F FCGR2A CD68 SNX10 LILRB4 ATP8B4 C5AR1 TMEM140 NR1H3 SCPEP1 TLR8 CSF1R C1QB TNFRSF1B LY96 FPR3 CD163 ADAMDEC1 AOAH ITGAX TYMP LIPA NPL FCGR1A CCRL2 TBXAS1 CTSS CYBB MFSD1 C1QA MS4A4A CD4 C3AR1 PLEKHO2 ITGAM SLC15A3 SLCO2B1 LAIR1 CD86 ADA2 CD74 ARRB2

Column: mmc2.xlsx-Supplementary_Table_S2-Unnamed_96
Caption: Supplemental Table S2
Genes (37): CD300LF SERPINA1 PYCARD VCAN PSAP THEMIS2 GNS GRN PILRA AIF1 FES CTSD LILRB2 EMILIN2 LILRB3 LRRC25 TGFBI AGTRAP PRAM1 RHOG TIMP2 FCN1 VSIR FGR KIAA0930 TPP1 CD33 SLC7A7 CD14 NOTCH2 HMOX1 CD93 LILRA6 HCK LST1 NFAM1 PLXDC2

Column: mmc2.xlsx-Supplementary_Table_S2-Unnamed_97
Caption: Supplemental Table S2
Genes (44): NAMPT GLT1D1 STAT3 PADI2 LILRA2 RNF149 PLXNC1 PHF21A RIPOR2 TMEM154 IL17RA FPR1 CSF3R BASP1 CEP19 AQP9 KCNJ2 IFITM2 ADGRG3 CFLAR MOB3A PHC2 BCL6 STAT5B ACSL1 SSH2 TNFRSF1A THBD TLR4 SUSD6 DENND5A DYSF TLR2 PREX1 S100A9 FCGR2C CXCR2 S100A8 NCF4 SLC25A37 RALB ALPK1 LIMK2 MGAM

Column: mmc2.xlsx-Supplementary_Table_S2-Unnamed_98
Caption: Supplemental Table S2
Genes (82): KLHL6 KLRB1 SLA PTPRCAP HVCN1 CYTIP SASH3 UBASH3A CCR7 TNFRSF9 DOCK8 CD96 C1orf162 HCST GIMAP5 SIRPG ARHGAP15 ARHGAP45 PVRIG CRTAM EVI2A GIMAP2 NCOR2 ARHGAP25 TRAT1 FYB1 ITGAL CD6 CD8A RASSF5 JAML BIN2 ARHGAP9 CD3E APBB1IP CD52 DOCK2 CD48 CORO1A CXCR6 BTK CALHM6 TRGC1 GIMAP6 RCSD1 GAB3 IL10RA IL7R GZMK CD3D RGS18 DOCK10 SH2D1A LCP1 CD27 IL16 EVI2B PARVG PSTPIP1 FYN ICOS CXCL9 CD2 IL23A CD28 CCL19 PRKCH ITK SP140 CD3G GIMAP7 GIMAP4 GPR171 FLI1 GPR18 LY86 TRAF3IP3 TBC1D10C DPEP2 GMFG RHOH NLRC3

Column: mmc2.xlsx-Supplementary_Table_S2-Unnamed_99
Caption: Supplemental Table S2
Genes (26): HLA-DOB BACH2 TNFRSF17 DTNB GLDC MS4A1 FCRL2 BLNK OSBPL10 SCN3A CCR9 PNOC ABCB4 MICAL3 TCL1A MEF2C CD72 HLA-DQA1 COCH BCL11A SLC15A2 CR2 QRSL1 GNG7 BLK CD19

Column: mmc2.xlsx-Supplementary_Table_S2-Unnamed_100
Caption: Supplemental Table S2
Genes (31): SLC16A7 RBM3 APBA2 CD8A TLE5 TMC6 KLF9 LEPROTL1 ZNF609 ABT1 VAMP2 THUMPD1 CD8B TSC22D3 ZFP36L2 DNAJB1 GADD45A CAMLG TBCC CDKN2AIP ZEB1 PRR5 PRF1 GZMM ZNF22 PPP1R2 PF4 FLT3LG ZNF91 HAUS3 SF1

Column: mmc2.xlsx-Supplementary_Table_S2-Unnamed_101
Caption: Supplemental Table S2
Genes (28): EPN2 HES1 SYNJ1 MYO15B RRP12 THBS1 CCR3 TGIF1 THBS4 ACACB IL5RA CAT RNASE2 HRH4 KBTBD11 CYSLTR2 TIPARP SIAH1 SMPD3 TRMO RCOR3 TKTL1 CD101 GALC CLC KCNH2 H1-2 ABHD2

Column: mmc2.xlsx-Supplementary_Table_S2-Unnamed_102
Caption: Supplemental Table S2
Genes (31): HS3ST2 PPARG MS4A6A CH25H ABCG2 LMAN2L CD1B PREP FZD2 SLC7A8 CTNS CSF1R PDXK CLEC10A MMP12 VASH1 BLVRB RAP1GAP TACSTD2 CD1C SYT17 GSTT1 CD1E SLC26A6 CARD9 CD1A F13A1 MS4A1 FABP4 GUCA1A NUDT9

Column: mmc2.xlsx-Supplementary_Table_S2-Unnamed_103
Caption: Supplemental Table S2
Genes (33): APOE SCARB2 FN1 GPC4 CLEC5A CD68 CHI3L1 CD84 ANOS1 MSR1 DNASE2B MARCO COL8A2 CTSK EMP1 SULT1C2 CHIT1 SCG5 COLEC12 CXCL5 MS4A4A PTGDS SGMS1 CYBB ME1 RAI14 CCL7 CD163 ATG7 PCOLCE2 BCAT1 GM2A FDX1

Column: mmc2.xlsx-Supplementary_Table_S2-Unnamed_105
Caption: Supplemental Table S2
Genes (29): SLC22A4 DYSF S100A12 FPR2 TNFRSF10C BST1 CPPED1 G0S2 CSF3R MME HPSE FCAR CEACAM3 CYP4F3 MGAM CD93 CREB5 FPR1 TECPR2 SLC25A37 SIGLEC5 LILRB2 CRISPLD2 FCGR3B CXCR2 ALPL CXCR1 KCNJ15 PDE4B

Column: mmc2.xlsx-Supplementary_Table_S2-Unnamed_106
Caption: Supplemental Table S2
Genes (32): FGF18 TBXA2R KANK2 GAGE2C ZNF205 APBB2 PRX MCM3AP PSMD4 SPN CDC5L MRC2 GNAS PDLIM4 TCTN2 NCR1 BCL2 ZNF528 TINAGL1 SLC30A5 SGMS1 LDB3 XCL2 ALDH1B1 ADARB1 ATL2 IGFBP5 XCL1 MAPRE3 PPP4R3A TRPV6 FZR1

Column: mmc2.xlsx-Supplementary_Table_S2-Unnamed_107
Caption: Supplemental Table S2
Genes (16): CD3G GIMAP5 LCK PRKCQ CD28 CD3E RUNX1 CD96 CD3D SH2D1A BCL11B NCALD TRAT1 CD6 CD2 ITM2A

Column: mmc2.xlsx-Supplementary_Table_S2-Unnamed_108
Caption: Supplemental Table S2
Genes (31): CREBZF ATF7IP SNRPN HNRNPH1 CDC14A PCM1 AQP3 CASP8 ST3GAL1 FYB1 REPS1 STX16 INPP4B ATM IFT38 CYLD TIMM8A FOXP1 USP9Y PHC3 CEP68 NMT2 NEFL NFATC3 PCNX1 PSPC1 DOCK9 SLC7A6 TXK KLF12 TRAF3IP3

Column: mmc2.xlsx-Supplementary_Table_S2-Unnamed_109
Caption: Supplemental Table S2
Genes (21): SLC25A12 ITM2A GOLGA8B NAP1L4 ASF1A ANP32B PPP2R5C YME1L1 UBE2L3 BATF ATF2 LRBA CD28 DDX50 FRYL NUP107 RPA1 FAM111A SEC24C PHF10 ICOS

Column: mmc2.xlsx-Supplementary_Table_S2-Unnamed_110
Caption: Supplemental Table S2
Genes (31): TOX B3GAT1 STK39 CHGB MRTFB PVALB KCNK5 MYO7A MYO6 MAGEH1 SMAD1 TSHR HEY1 CXCL13 SIRPG MAF CXCR5 CHI3L2 POMT1 ZNF764 ST8SIA1 PDCD1 THADA ICA1 H4C11 ELAPOR1 CDK5R1 SH3TC1 PASK PTPN13 SLC7A10

Column: mmc2.xlsx-Supplementary_Table_S2-Unnamed_111
Caption: Supplemental Table S2
Genes (25): CENPF PTGIS CDC25C MB PHEX HELLS ADCY1 EVI5 WDHD1 SMAD2 SLC39A14 DHFR MICAL2 NEIL3 SNRPD1 ANK1 CDC7 CXCR6 PMCH LAIR2 GSTA4 BIRC5 LIMA1 GATA3 AHI1

Column: mmc2.xlsx-Supplementary_Table_S2-Unnamed_112
Caption: Supplemental Table S2
Genes (12): MTOR RPS6KB1 MAP2K3 IKBKB MAPK8 AKT1 PIK3R1 MAPK14 MAP2K6 MAP3K7 NFKB1 MAP2K4

Column: mmc2.xlsx-Supplementary_Table_S2-Unnamed_113
Caption: Supplemental Table S2
Genes (23): SPIB BLK CR2 ARHGAP25 CCL21 MICAL3 BACH2 AKNA TCL1A TNFRSF17 PNOC CD19 ADAM28 GNG7 CLEC17A CLEC9A CD79B CD27 CD180 MS4A1 HLA-DOB CD38 FCRL2

Column: mmc2.xlsx-Supplementary_Table_S2-Unnamed_114
Caption: Supplemental Table S2
Genes (25): CCR7 EXO1 AIM2 BRIP1 ETS1 BIRC3 KIF11 TRAT1 RGS1 ESCO2 ITK PRC1 IARS1 NUF2 CCL4 RTKN2 DUSP2 PSAT1 EXOC6 CCL5 CCNB1 SAMSN1 CCL20 KNTC1 SELL

Column: mmc2.xlsx-Supplementary_Table_S2-Unnamed_115
Caption: Supplemental Table S2
Genes (26): TIMM13 PIK3IP1 GPT2 GZMA C1GALT1C1 LCK IL2RB GNLY GZMK NKG7 CD37 MPZL1 CCT6B AHSA1 GEMIN6 GZMH ADRM1 ZAP70 CD3D CD3E CD3G CD8A CD69 CSE1L PTRH2 CETN3

Column: mmc2.xlsx-Supplementary_Table_S2-Unnamed_116
Caption: Supplemental Table S2
Genes (35): ATP5F1B TNFAIP2 SLC25A37 SLA CEACAM8 TREML4 CLEC4C SRA1 RAB1A SPCS3 TREML1 BCL2L1 CD302 UBD SIGLEC5 CCL3L3 NOS2 ACTR3 ATP5MG SLAMF9 CCNA1 TREM1 C1QC CAPG TNFRSF6B HLA-DQA2 ATP6V1A VNN2 C1QB SNURF CD207 TNFSF14 ABCD1 RHOA XPO6

Column: mmc2.xlsx-Supplementary_Table_S2-Unnamed_117
Caption: Supplemental Table S2
Genes (37): GPR137B KRT86 GMPR GATA2 CSNK2A2 HOXA1 DCAF12 NAA16 ENTPD5 MLST8 COX7A2L HEY1 CREB3L4 HS3ST1 CDHR1 CSTA CSF1 ELMOD3 HS2ST1 HDGFL2 ABAT SMCO4 CSTB FST BCL11B EIF3M TOGARAM2 CYP27B1 CDH3 CTPS1 C5orf15 METTL21A CTSD HDC CLIC2 MYL6B DYNLL1

Column: mmc2.xlsx-Supplementary_Table_S2-Unnamed_118
Caption: Supplemental Table S2
Genes (27): KLF5 ELMO2 AQP3 SIRPG GLIPR1 GSS AHNAK BZW2 PKM COL4A1 SMAD4 STX4 TRADD IFITM2 CD63 ITGB1 NDUFB9 PGGHG ABHD3 VIM SFXN3 FYN CYLD LSP1 ITGB2 BMI1 XRCC6

Column: mmc2.xlsx-Supplementary_Table_S2-Unnamed_119
Caption: Supplemental Table S2
Genes (21): FCGR3B TNFRSF11A IL1RN NOL11 SIGLEC1 ADCY9 FCER1G RNF128 FGF7 GUSB GM2A GLUD1 ADAM12 NTRK1 ULBP1 TOX4 F13A1 RARA UBA52 ACTN4 FKBP4

Column: mmc2.xlsx-Supplementary_Table_S2-Unnamed_120
Caption: Supplemental Table S2
Genes (27): UQCRB SIGLEC14 ATM PDGFRL PTGS1 NEFL USP9Y ZCRB1 NCOA4 REPS1 IL34 EXOSC9 DOCK9 WIPF1 EZH2 SIGLEC6 SCG2 GDE1 DARS1 CASP3 TIPIN CAVIN2 TPK1 TFEC CD300E CASQ1 TAL1

Column: mmc2.xlsx-Supplementary_Table_S2-Unnamed_121
Caption: Supplemental Table S2
Genes (25): CCR5 HAPLN3 TRIB2 HLA-DPA1 CD160 CMKLR1 CFLAR C3AR1 SIK1 HLA-DPB1 IFI16 SETD7 FCRL6 FLT3LG NFKBIA CD55 GZMM LIME1 ATP10D HLA-DMB LTK ARHGAP10 ACAP1 DAPP1 APOL3

Column: mmc2.xlsx-Supplementary_Table_S2-Unnamed_122
Caption: Supplemental Table S2
Genes (30): AQP9 RPS7 KRT80 LCORL RPS24 MAPK7 RPS9 CCL18 MINPP1 CD33 MFAP3L MPL FABP1 DBNL BTN3A2 CCL13 LMNB1 CARD8 KLRF1 CDK5 ACP5 CD209 IL10RB LAMC1 FADD C1orf54 KLHL7 LGALS1 CD36 FABP5

Column: mmc2.xlsx-Supplementary_Table_S2-Unnamed_123
Caption: Supplemental Table S2
Genes (23): LILRA5 PLAU RDX ALOX15 ATIC SLC18A2 AMT INPP5F RRAGD ATP5F1A TACSTD2 ACADM CSF3R C1orf162 ARL1 ALDH1A2 AMPD2 ALDH3A2 RAB38 CAPZA1 CLTB ALDH9A1 AHCYL1

Column: mmc2.xlsx-Supplementary_Table_S2-Unnamed_124
Caption: Supplemental Table S2
Genes (33): SLC15A3 GPR27 FZD2 CD4 IGSF6 CD300LB FRAT2 NME8 C5AR2 CRYBB1 WNT5B NPL FPR1 EIF1 HK3 CCL26 MS4A2 FES VNN1 CCL14 HNMT GASK1B BASP1 CNR2 RNASE2 CNR1 CCL1 HRH1 AIF1 FRMD4A EIF4A1 CCL23 FPR2

Column: mmc2.xlsx-Supplementary_Table_S2-Unnamed_125
Caption: Supplemental Table S2
Genes (17): PTGS2 HSPA6 SIGLEC8 ADAMTS3 CPM CMA1 SLC6A4 RNASE3 FCN1 ARHGAP15 FTL EGR3 CTSG PILRA CPA3 ITGA9 S100A4

Column: mmc2.xlsx-Supplementary_Table_S2-Unnamed_126
Caption: Supplemental Table S2
Genes (20): IL4R ITGAM CXCR4 FCGR2B CD86 S100A9 CCR2 FCGR2A PARVG CD2 ITGAL PTGER2 CD14 GPSM3 IL18BP S100A8 PTGES2 PSAP FERMT3 FCGR3A

Column: mmc2.xlsx-Supplementary_Table_S2-Unnamed_127
Caption: Supplemental Table S2
Genes (20): MMP15 ATP6V1B2 MARCKSL1 CFL1 HIVEP2 TMBIM6 ASGR1 CTBS PQBP1 ASGR2 DAZAP2 MBP PNPLA6 ACTG1 UPK3A CD1D ANXA5 CFP TEX264 IKZF1

Column: mmc2.xlsx-Supplementary_Table_S2-Unnamed_128
Caption: Supplemental Table S2
Genes (33): CYRIA LDB3 AKT3 GBP3 IGFBP5 CRTAM FSTL1 FZR1 DGKH KANK2 BST2 GRB2 AXL FASLG DLL4 FGF18 CDH2 CXCL1 DPYD CSF2RA ERBB3 CTSZ LST1 FCGR1A FN1 F11R CYTH1 BCL2 DAXX GLS2 FUT5 FUCA1 CDC5L

Column: mmc2.xlsx-Supplementary_Table_S2-Unnamed_129
Caption: Supplemental Table S2
Genes (44): ISM2 CCDC88A KLRG1 PDPN HSPB6 FUT4 TREM2 SLC7A7 VCAM1 LILRB5 ICAM2 UBASH3A ITIH2 KIR3DL2 NCR1 CD109 CRTC2 KIR3DL1 CD101 YBX2 HSPA4 MICB CNPY4 CNPY3 LAMP2 TSLP KIRREL3 CREB1 FOSL1 KDM4C CLEC1A IL32 KIR2DL1 THBD ADGRE1 KLRC1 CRTC3 NFATC2IP CSF2 BTN2A2 SPP1 KIR2DL3 SDCBP KIR2DS4

Column: mmc2.xlsx-Supplementary_Table_S2-Unnamed_130
Caption: Supplemental Table S2
Genes (32): EMP3 HIGD1A RNF141 KRT23 SIRPA OFD1 PHRF1 ITGA2B IGF1 MAGED1 DAB2 GABARAP KLHL21 PDIA4 DDX17 ABTB1 OGT GPX1 ENG CBX6 SERTAD2 CD300LF PROK2 IL3RA MSRB1 SEC14L1 RALB RETNLB IDH3A NUCB2 TMED2 FCAR

Column: mmc2.xlsx-Supplementary_Table_S2-Unnamed_131
Caption: Supplemental Table S2
Genes (20): LRRC42 L1CAM CD72 PELO PRSS23 PTGIR ST8SIA4 MMP12 ITGA4 MS4A6A MARCO MRC1 MNDA LRP1 CCL3L1 PLEK CLEC5A FOXP3 STAB1 LIPA

Column: mmc2.xlsx-Supplementary_Table_S2-Unnamed_132
Caption: Supplemental Table S2
Genes (36): MC5R CD83 PDCD6 CTSS CLEC10A LGMN RAET1E CLEC4A GPR18 CLIC3 LRRC32 DPP4 NRP1 CSF1R SYNM IVNS1ABP RAE1 CDK5R1 CD200 B3GAT1 ADA2 NCAM1 SIGLEC7 PDCD1 PDCD1LG2 CEBPA FGF2 BCL6 SIGLEC9 TYRO3 NCR2 CHST12 MICA CD84 KIR2DL2 PRDX1

Column: mmc2.xlsx-Supplementary_Table_S2-Unnamed_133
Caption: Supplemental Table S2
Genes (76): GPR25 RGS16 DAB1 GATM CFHR3 SIT1 CLEC7A FURIN CD59 CD68 RETREG1 MOCOS METRNL HUNK HSD11B1 RYR1 MMD TRAF3IP2 CHRM3 HTR2B COL23A1 GFPT2 ICAM3 MAN1B1 SKAP1 BST1 SELE ENC1 DUSP14 SAV1 DLEU7 MDH1 THUMPD2 CALD1 DOC2B COL4A4 LTC4S CD70 IRF1 TLR8 FCGR2C TBX21 RCSD1 SIGLEC10 AHCYL2 SLC35B3 BBS12 IL12A CD151 F12 TIGIT TRAF1 ITGB4 CD48 ZEB2 TNFRSF1A EMP1 GREM2 CD96 P2RX5 CD52 ALCAM CD47 SH3KBP1 IGF2 FBXO30 SELP B3GALNT1 STAC CD7 ADAM8 COL5A3 GAB3 CD6 HAVCR1 CD53

Column: mmc2.xlsx-Supplementary_Table_S2-Unnamed_134
Caption: Supplemental Table S2
Genes (29): DHFR LAIR2 HELLS GNAI1 LAMP3 DUSP6 RBMS3 CDC7 TMPRSS3 CENPF ASB2 BIRC5 DNAJC12 CDC25C PLA2G4A PHLDA1 CSRP2 DLC1 GATA3 IL26 GSTA4 CXCR6 RAB27B NRP2 EVI5 OSBPL1A DAPK1 RNF125 PDE4B

Column: mmc2.xlsx-Supplementary_Table_S2-Unnamed_135
Caption: Supplemental Table S2
Genes (49): TNFRSF8 CXCL12 BTNL2 HHLA2 CD274 IL6 STING1 TNFSF4 KLRC1 IL2RA ENTPD1 CD40LG MICB MICA TNFRSF18 CD86 CD28 IL6R CD70 TNFRSF25 PDCD1LG2 ULBP1 LTA TNFRSF17 RAET1E TNFRSF13C TNFRSF9 TNFSF14 TNFSF13B CD276 ICOSLG CD40 TNFSF9 CD27 CXCR4 TMIGD2 TNFRSF14 TNFSF18 NT5E TNFSF13 KLRK1 VSIR TNFRSF4 CD80 PVR ICOS TNFRSF13B CD48 TNFSF15

Column: mmc2.xlsx-Supplementary_Table_S2-Unnamed_136
Caption: Supplemental Table S2
Genes (21): HLA-DRB1 HLA-DPB1 TAP2 CALR HLA-B TAPBP TAP1 HLA-A B2M ERAP1 HLA-DRA CANX HLA-C PSMB10 PSMB8 PSMB9 HLA-DQB1 HLA-DPA1 HLA-DQA1 PDIA3 ERAP2

Column: mmc2.xlsx-Supplementary_Table_S2-Unnamed_137
Caption: Supplemental Table S2
Genes (43): CX3CL1 IL18 CCL19 CCR5 CD1C KLF4 CXCL12 CLEC9A ITGAM ICAM1 IL2 IFNG CCR7 CXCR4 CCR1 L1CAM MBTPS1 CX3CR1 CXCL10 CCL21 VCAM1 S1PR1 CXCL14 SIRPA IFNA1 CCL20 BATF3 MAFB CLEC4C ID2 CXCL13 THBD CCR9 CXCL9 CCR6 XCR1 IRF4 PDPN IRF8 ZEB2 FLT3 LILRA4 TCF4

Column: mmc2.xlsx-Supplementary_Table_S2-Unnamed_138
Caption: Supplemental Table S2
Genes (66): CSN3 COPS5 CYLD OTUD4 USP18 WWP2 USP48 ATXN3 USP8 UCHL5 USP13 USP1 USP2 USP5 USP28 HERC2 USP17L2 USP47 BRCC3 BTRC UBE3A USP24 NEDD4L HERC1 USP15 SMURF1 USP9X USP21 USP7 USP19 USP9Y USP11 USP44 USP34 BAP1 ITCH USP20 SKP2 OTUB2 PAN2 PSMD14 DUSP11 UCHL1 USP16 USP14 USP3 VCPIP1 WWP1 USP30 CSN2 MDM2 FBXW7 OTUB1 USP4 USP37 SMURF2 TNFAIP3 PRKN USP26 USP33 RNF115 STAMBP RCHY1 NEDD4 COPS8 USP6

Column: mmc2.xlsx-Supplementary_Table_S2-Unnamed_139
Caption: Supplemental Table S2
Genes (113): CCL21 CCR6 CCL20 TNFRSF9 CXCR3 RGS5 CCL1 CD28 RAB27A IL1A CD80 PECAM1 CCR7 CCR8 TIGIT CCL17 CCL8 STK4 LAT RORC BTLA ICOS IFNG ITGA4 CD226 AKT1 SYK TBX21 IL23A CCR2 CXCL10 HAVCR1 VAV1 CD44 CCR3 RAB3D CD34 DOCK2 TLN2 CCL22 VAMP7 CXCR6 IL21 TNFRSF4 HAVCR2 ITGAD CD244 FOXP3 CCR4 TNFRSF18 RAB35 LAIR1 IL4 RAB4B CCL3 CCL4 CD69 RASSF5 IL6 SELL TNFRSF8 TNFSF14 VCAM1 LYN CTLA4 IL5 IL12A CXCL9 CXCR4 RAB8B CCL5 TNFRSF14 CCL18 EDNRB TLN1 IL12B ITGAV SLC7A5 TGFB1 ITGAX ITGAL CCL19 ITGB2 CCL27 EDN1 CD160 SLAMF1 ITGAM PDCD1 LCP2 S1PR1 CCR9 RAB11B TICAM2 LAG3 SELPLG RAB37 CD274 IL1B CXCL12 IL13 FYN TNFRSF25 CCR5 ZAP70 TICAM1 CD2 ACTR3 CD27 CXCL11 ACTR2 RAP1A LCK

Column: mmc2.xlsx-Supplementary_Table_S2-Unnamed_140
Caption: Supplemental Table S2
Genes (77): SMAD2 ITGB3 SMAD3 ITGA6 SMAD4 SOX4 TRAF6 MAPK1 NOTCH1 CXCL1 CXCL2 ITGA1 CDH2 IGFBP7 CXCL5 PIK3CG MAPK8 CCN2 SMAD9 VEGFA PIK3CA JAK1 NEDD9 MAPK7 ZEB1 ITGB1 NOTCH3 ITGA11 ADAM17 SNAI1 ITGA7 CXCL12 ITGB2 ITGA4 SMAD7 IFNGR1 ITGB6 ITGB5 THBS1 TGFB2 HGF ADAMTS9 CXCL8 VIM TGFBR1 CDH1 ITGA2 MMP9 ACVR1 ITGB8 SMAD6 TGFBR2 CALD1 SMAD5 ITGB4 TGFB3 ITGA3 ITGA8 TGFB1 CITED1 NOTCH4 LOXL4 HMGA2 ITGAV NR2C2 TWIST1 CTNNB1 MAPK3 CSF3 SMAD1 ITGA5 ITGA10 NOTCH2 LIF PDGFB ITGB7 ITGA9

Column: mmc2.xlsx-Supplementary_Table_S2-Unnamed_141
Caption: Supplemental Table S2
Genes (114): CXCL13 ADAM17 IL4I1 SLC16A1 CYSLTR1 CCR9 IFNA1 CXCR1 CCL17 SLC1A5 ADM LTB4R CXCL2 IL1A CD274 IRF8 CXCR6 CXCL14 STAT3 TNFRSF9 TNF CCL16 SLC7A10 CXCL5 CCR8 CCL20 CCL19 CXCL17 SLC7A11 SLC7A5 IRF4 CCL22 TNFRSF4 CD40 CXCL1 IL5 CD27 IL18 CCR6 SLC2A1 HGF MT-CO2 PDCD1LG2 CXCL8 NOS2 CD70 IL16 TNFSF9 MMP9 CCL5 IL13 CCL3 IRF5 CCR1 IL27 KLF4 BATF3 LTA LGALS1 IL1B CCR7 CCL28 HIF1A IL12B CXCR2 EGF PTGER2 FLT3LG CCL2 IL10 CXCR4 CCL11 CCR2 CXCL12 CXCL9 TNFSF15 ARG1 IL2 CXCL10 CD40LG MIF CXCL16 IL6 CSF1 STAT6 CCL4 TGFB1 TNFSF4 CCR4 IFNG CCR5 CCR3 FOXP3 LGALS9 CSF3 STAT1 TNC IL4 CSF2 CCL24 HMGB1 POSTN FGF2 CXCR3 IL21 CCL21 IL12A IDO1 SLC7A8 CCL26 CXCL11 IL23A VEGFA FASLG

Column: mmc2.xlsx-Supplementary_Table_S2-Unnamed_142
Caption: Supplemental Table S2
Genes (51): IFNAR1 STAT4 TYK2 STAT5B NFKB1 FHL1 CGAS JAK2 IFNA1 IRAK4 IRAK1 STAT5A LCP2 MYD88 JAK1 MAP3K14 IFNAR2 TRAF6 TBK1 PTPN11 SOCS1 USP18 SMURF1 STAT6 CREBBP STAT1 IRF3 TRAM1 ULK1 VAV1 ZBP1 STAT2 IRF9 STING1 CRKL TICAM1 IKBKE PTPN2 PRMT1 PRKCD IFI16 IFIH1 PLAAT4 MAVS IRF7 NFKB2 TRAF3 RAPGEF1 JAK3 STAT3 PIAS1

Column: mmc2.xlsx-Supplementary_Table_S2-Unnamed_143
Caption: Supplemental Table S2
Genes (259): BMP5 TNFRSF4 IL5 IL18 CCL1 IL2 TPO CSF2RB EPOR CXCL9 CXCL16 IFNG TNFSF11 IL10RB TIPE2 IFNA17 IL36A IL20 IL11RA TNFRSF13B TNFAIP3 IFNA1 IFNA16 TGFB2 CSF1 IFNK CX3CR1 CCL14 CCL21 TNFRSF19 CXCL14 CCL26 CCR7 TNFSF8 TNFRSF21 TGFB1I1 CSF1R IL17RD CCL4 IL13 IL5RA IL22RA2 IFNA6 TGFA IL11 TNFRSF18 IL15 IL10 TGFB1 IFNAR2 IL38 CSF3R TGFBI IFNA8 IL16 IL10RA IL18BP IL24 BMP2K TNFSF13B TIPE1 CXCL5 CCRL2 TGFBR2 IL22 IL12B IL1RAPL2 BMP3 TNFRSF10A IL36R CCL3L1 TIPE3 CSF2 IFNA4 CCL27 CXCR2 TNFSF18 CXCR4 IL17REL IL20RA TNFSF15 IL13RA2 IFNL3 TNFRSF10C IL31 CXCL12 ILDR1 CCL7 CCR5 BMP1 IL12RB2 IL4R IL17RC CCR1 IL1A IL3RA CCL16 CCL28 CXCL13 IL3 IFNA7 IL7 BMPR2 CX3CL1 TNFSF14 CCL19 TGFBRAP1 BMPR1B IFNGR2 CCL17 TGFBR3 NOCT IL4 TNFAIP8 IL23R IL6 IFNL2 CCL24 TNFRSF11A TNFRSF14 IL2RB CCL13 BMP2 TNFSF4 IL36G IL9R IL33 TNFRSF1B IL34 TNFRSF8 XCL1 IL20RB CXCL10 IL1R2 CXCR1 CCL25 BMP10 HACL2 TNFSF13 CCR6 TNFRSF10D IFNW1 CCR9 TNFRSF6B IL15RA CXCR6 IFNLR1 CCR2 IL2RG IL12A IL23A IL17C CCR3 IFNA10 TNFRSF1A CXCL8 IL6R IL25 ILF3 TNFRSF9 TNFAIP6 CCL3 CCR4 TNFSF10 CXCL6 BMP7 IL7R TGFB3 IL1RAPL1 IL17F CCL15 IFNB1 CXCR5 IFNE TNFRSF17 TNF CCR8 IL21 CXCL17 TNFRSF13C TNFSF12-TNFSF13 BMP15 IL33R TNFRSF12A IL21R IFNGR1 TNFSF12 IL6ST IL27RA IL1R1 IL17RB CSF3 IFNA2 IL18RAP IFNA13 CCL4L1 BMPR1A CCL18 IL31RA IL4I1 TNFRSF25 IL17D IL19 IL26 IL17RE CCL8 BMPER EPO IL9 IL36B IFNAR1 IL27 BMP8A CCL5 IFNL1 IL12RB1 ILF2 CXCL1 TNFRSF10B IL2RA IL13RA1 CCR10 CCL3L3 ILDR2 CXCL2 CXCL11 TNFSF9 IL32 CCL2 IFNA21 CXCR3 IFNA14 IL37 IL17B TNFRSF11B ILK BMP6 IL17RA BMP8B TNFAIP2 IL17A TNFAIP1 CCL11 IFNA5 CCL23 XCL2 CCL22 IL18R1 IL1B IL1RN IL36RN TGFBR1 CSF2RA IL1RAP ILKAP CCL20 IL22RA1 CXCL3 BMP4

Column: mmc2.xlsx-Supplementary_Table_S2-Unnamed_144
Caption: Supplemental Table S2
Genes (273): TOP2A IRF8 TCTN1 PEA15 RALGPS2 CACNA2D2 RAB30 CCNG2 CORO2B LY86 TSPAN33 ITPR1 MAP3K8 CD19 IFI27 CCDC50 TSPAN31 PALM2AKAP2 WIPF1 MZB1 KDM4B VPREB3 CD79B MOB3B TNS3 ARHGAP24 KYNU SYPL1 STAG3 NR1H2 CR2 IFIT3 F5 PMEPA1 ARHGEF3 INPPL1 BTNL9 ODC1 SSU72 BCL11A POU2AF1 OSBPL10 BANK1 E2F5 BSG RCSD1 EPHX1 NUP88 HUWE1 HECW2 ZNF154 SYVN1 SUN2 DNAH11 JUP FCRL1 RHOBTB2 PIK3C2B FCRL5 TFEB HHEX MTSS1 PARP14 HLA-DOA GNA12 HVCN1 SPIB EVI5L CD83 CD38 DTX1 LYN FCGR2B MGME1 HLA-DQA1 TBC1D1 AIM2 SNX10 SP140 POLD4 KAZN HLA-DPA1 ZYG11B NAA50 PMAIP1 SYT17 RNASE6 SAMD9 MMP11 SHMT2 CDKN2A ZNF532 DMXL1 PRKCE TEAD2 DNAJC10 TLR10 NIBAN3 C11orf24 PLEKHO1 LETMD1 AFF3 STAP1 SLC2A5 BRD4 TRIM56 ACTA2 PIK3AP1 IRF4 CORO1A IFNGR2 CHERP USP6NL SNX2 PUS10 TUBB6 SH3BP5 CEBPB APOBEC3B ADK HLA-DQB1 MYBL2 LHFPL2 SRGAP2 FCRLA NCF4 CORO1C UVRAG DRAM2 SMC6 CR1 ADAM28 IL4R BTK HLA-DRB1 H2BC12 BTLA GCNT1 RFX5 RNF141 ATG4A CD180 CD72 SEL1L3 CXCR5 CTSZ PSEN2 RRAS2 WEE1 HSPA5 TRIO GM2A PRICKLE1 FNBP4 WDR83OS FBXO41 CNR2 STX7 CPSF2 TNFRSF18 SSPN SLC2A1 CD1D COL14A1 ANKH GRAMD1C SIDT2 DDR1 HLA-DRA EGR1 BEND4 LGALS9 TPD52 SYNGR2 IGL ZNF207 CYB561A3 GSTZ1 MS4A1 FOXP1 SKAP2 L3MBTL4 POU2F2 TTC7A FGD2 GUCD1 DAPP1 KLHL14 TAP2 SEMA4B CD79A FUBP1 PLCG2 HERPUD1 SCRN1 DENND5B SMAD3 MTPN IRAG2 CCDC25 PCCA SWAP70 TLR7 BLK ATP6V0A1 MARCKS TNFRSF17 WDR11 ABCA1 BACE2 RUBCNL STAT6 PRCP CD22 CYTH1 UBE2J1 MEF2C EML6 CD200 GLDC JCHAIN VPS53 ANXA4 SLC22A3 MYO1E HLA-DQB2 CLIC4 GRK3 RHOH SMAGP TCL1A KLF1 RALGAPB LARGE2 HLA-DPB1 RFX3 DYNC2I2 JADE3 UBR5 FCRL2 TLR1 NIPAL4 UROS PLPP5 SLC15A2 RAP1GAP2 RBMS3 BIRC3 HLA-DMB IGLL1 SAV1 CYBB NKG7 CD86 FIG4 TSPAN3 SERPINA1 BMF NFKBIE ZCCHC7 AMFR RGS13 GSAP BLNK COPS3 BCL7A SETBP1 CIITA CHD7 HRK CD74 PLEKHF2 SYK
